Paper: PMC11744900
Gene lists read by software from the paper's tables and supplementary files (Rummagene). Names were converted to human gene symbols, whatever the organism studied; row order is not kept.

Column: 12959_2025_691_MOESM2_ESM.docx-2-Mediation_variables
Genes (10): IL9, IL17A, IL7, IL5, IL13, IL2, IL6, IL10, IL18, IL4
